Paper: PMC9901151
Gene lists read by software from the paper's tables and supplementary files (Rummagene). Names were converted to human gene symbols, whatever the organism studied; row order is not kept.

Column: 12967_2023_3932_MOESM4_ESM.docx-0-Table_S2_Differentially_expressed_genes_between_proliferating_IH_and_involuting_IH_1
Caption: A total of 222 DEGs—1**4**  Additional file 4: Table S2. Differentially expressed genes between proliferating IH and involuting IH
Genes (221): BOK, IRS2, LYRM7, LOC389831, MMD, VTA1, RICTOR, RARRES2, ATAD1, PM20D2, DSP, DGAT2, IFIT1, ENPP4, TKT, NEDD4, GYG2, ALDOC, ADH1A, CNOT7, ZBTB18, ACAN, AIMP1, S1PR3, TF, TNFRSF21, ZFP36, NDUFAF4, APBB1IP, PF4, KCNIP2, AADAC, DDIT4, DSG2, ADH1B, FOSB, ACO1, LGALS3BP, CHRM4, NDUFB6, RLIG1, ELN, PLIN4, KCNK5, TNMD, CLU, ECHS1, ACACB, PPBP, GLUL, TPMT, RPAP3, GPD1, PLIN1, G0S2, TMEM38B, CEP20, KCTD9, UBR1, DGAT1, HEPACAM, MMP14, PDE2A, LGALS12, CIDEA, DZIP3, MAPK6, ADIPOQ, CCNG1, CPSF2, MGLL, THRSP, PYROXD1, LRP1, SLC19A3, ACVR1C, HSDL1, SFRP1, PLAAT3, ACSL1, COLGALT1, NIPSNAP3B, HMGCLL1, GPAM, FLG2, HCAR2, VWF, RBP7, PDE3B, CTNNA3, OLFM2, HBS1L, AACS, LIPE, S100B, FERRY3, MSTN, RINT1, MTARC1, PC, SAA1, FOS, TRARG1, DPH6, PSMC2, COL1A2, CDO1, COL6A2, HTRA3, PTPRS, SLCO2A1, PLA2G2A, SCD, ANG, NOTCH1, CIDEC, GRN, SPON1, DNM1L, TMEM37, PFKFB3, CCL21, TRMT13, RB1CC1, SLIRP, ASNSD1, TM7SF2, ZNF24, KLB, NEDD1, CUL5, PHGDH, RETSAT, EPB41L4B, RBL1, AP1S2, GLYAT, DEPP1, APOOL, PI16, COPS4, ECE1, AGPAT2, ACLY, OLFML2B, DPH3, INHBB, VAMP4, OR6Q1, CPM, DHRS3, CCL3, RBP4, PLAAT5, MMP9, ASS1, PLVAP, RBM41, CENPQ, SOD3, FKBP5, FAH, NUDT12, LTN1, TCAIM, ANKRD26, PSMA3, SCRN3, ERGIC2, GALR3, COX20, FASN, PYGL, CCL3L3, PSMD12, RPS6KA3, MOSPD1, CALB2, KLF2, BCAS2, ADAM12, BRCC3, SLC25A1, HSPG2, LAMB1, UFL1, LEP, GIN1, NT5C3A, MGST1, PCK1, GPC3, CMAS, INTS13, EGR1, COL3A1, ALDH2, TMEM132C, SIK2, CLMP, PNPLA2, MYO1C, CNTFR, USP15, HOXD10, CASD1, MYNN, GALNT1, BLOC1S2, USP47, COL1A1, PTPRF, RASSF8, NNAT, APOB, RRM2B, LPL, PLPP3, AZGP1, LMBRD2, SVIP
